Paper: PMC8665482
Gene lists read by software from the paper's tables and supplementary files (Rummagene). Names were converted to human gene symbols, whatever the organism studied; row order is not kept.

Column: 12882_2021_2553_MOESM1_ESM.docx-0-ACE
Caption: including genes of classic and antenatal Bartter’s syndrome (270 genes listed in supplemental Table **1**)  Additional file 1
Genes (40): BBS1, B9D2, ARHGDIA, BCS1L, ALG1, ANKS6, COQ8B, BBIP1, ADAMTS13, B9D1, APOL1, BBS5, BBS10, BANK1, AGT, BBS2, ATP7B, AGTR1, ARL13B, AHI1, BBS12, AVPR2, BBS4, ACTN4, ARL6, ARHGAP24, AQP2, APRT, APOE, ATP6V1B1, ALDOB, BBS7, ATP6V0A4, BSND, AGXT, BBS9, BCOR, ANLN, BMP4, APOA1

Column: 12882_2021_2553_MOESM1_ESM.docx-0-BUB1B
Caption: including genes of classic and antenatal Bartter’s syndrome (270 genes listed in supplemental Table **1**)  Additional file 1
Genes (40): CCND1, CLDN19, CA2, CPLANE1, CFH, CEP120, CEP41, CD46, CEP290, COL4A6, CLDN16, CEP83, COQ2, COQ6, C4A, CD151, CLCN5, CFHR1, CRB2, COL4A4, COL4A5, CTLA4, CD2AP, CC2D2A, CFI, CEP164, CFHR3, CFB, CLCNKB, COL4A3, CLCNKA, C3, CISD2, CSPP1, C1QA, CNNM2, CASR, CTH, C1QB, C1QC

Column: 12882_2021_2553_MOESM1_ESM.docx-0-CTNS
Caption: including genes of classic and antenatal Bartter’s syndrome (270 genes listed in supplemental Table **1**)  Additional file 1
Genes (40): DYNC2H1, G6PC1, GRHPR, FLCN, HNF4A, DGKE, GLA, CYP27B1, EGF, FAH, GLIS2, EYA1, GALNT3, HOGA1, FCGR2B, EHHADH, EXOC8, ESCO2, EVC, EVC2, FGF20, GALK1, FAM20C, GALT, GALE, FN1, FXYD2, ENPP1, CYP24A1, FGF23, CUL3, DMP1, GLB1, GPC3, FLNB, CYP2R1, FGA, GATA3, HNF1B, DNASE1

Column: 12882_2021_2553_MOESM1_ESM.docx-0-HPD
Caption: including genes of classic and antenatal Bartter’s syndrome (270 genes listed in supplemental Table **1**)  Additional file 1
Genes (40): LCAT, MMAB, MMUT, INPP5E, INF2, MAGED2, NAA10, IFT172, MYO1E, KAT6B, LYZ, MMACHC, LMBRD1, LAMB2, IFT140, LMX1B, MYH9, MMAA, HSD17B4, ITGA8, KIF14, LPIN1, KL, MMADHC, KCNJ1, ITGB4, IFT43, ELP1, HPRT1, IFT122, KIF7, MKKS, IQCB1, IFT27, JAG1, LZTFL1, INVS, KLHL3, MUC1, MKS1

Column: 12882_2021_2553_MOESM1_ESM.docx-0-NEK1
Caption: including genes of classic and antenatal Bartter’s syndrome (270 genes listed in supplemental Table **1**)  Additional file 1
Genes (40): PIGT, PKD2, PTPN22, PTPRO, PEX10, REN, PAX2, PEX6, PEX19, PEX14, PEX7, PEX3, NPHP4, PEX1, PMM2, NIPBL, PEX26, PDSS2, PHEX, NPHS1, PEX16, PRPS1, OFD1, PEX5, RET, PIGA, PKHD1, OCRL, ROBO2, PKD1, PLCE1, PNP, NR3C2, NPHP3, NPHS2, NEK8, PEX12, NPHP1, PEX2, PEX13

Column: 12882_2021_2553_MOESM1_ESM.docx-0-RPGRIP1L
Caption: including genes of classic and antenatal Bartter’s syndrome (270 genes listed in supplemental Table **1**)  Additional file 1
Genes (40): TCTN2, SARS2, TMEM67, TRPC6, THBD, SLC5A2, SLC34A1, SALL1, SCNN1B, SCNN1A, SLC4A1, SLC2A9, NHERF1, SLC34A3, SLC2A2, TCTN3, TMEM237, SLC7A9, SLC3A1, SLC12A3, TRIM32, TMEM231, TMEM138, TCTN1, SMARCAL1, SLC12A1, SCARB2, SCNN1G, SLC7A7, TNXB, SLC37A4, SOX17, TMEM216, SLC22A12, SLC4A4, STAR, STRA6, SLC17A5, SDCCAG8, TREX1

Column: 12882_2021_2553_MOESM1_ESM.docx-0-TSC1
Caption: including genes of classic and antenatal Bartter’s syndrome (270 genes listed in supplemental Table **1**)  Additional file 1
Genes (23): WDR73, XDH, TTC21B, VIPAS39, DYNC2I2, XPNPEP3, ZMPSTE24, TTC8, WFS1, DYNC2I1, WDPCP, VDR, WNK1, WDR35, WDR19, ZNF423, WT1, WNK4, VHL, VPS33B, UMOD, TSC2, UPB1
